Paper: PMC11699347
Source: Rummagene, which extracts columns of genes from supplementary tables. Genes are given as human symbols even where the study used another organism, and not in the table's order.

Column: main.nxml-Table_1-Gene_name
Genes (25): ARID1A, BACH2, BTAF1, CNOT1, CPSF1, CSTF1, DNMT1, FAM120A, GTF2I, HUWE1, IDH3B, ILF2, KDM1A, KIF4A, MAP1S, MBD3, POLR1A, PPP4R1, SBNO2, SMARCA4, SMARCA5, TBK1, UBR4, USP19, USP7
